Paper: PMC11225776
Gene lists read by software from the paper's tables and supplementary files (Rummagene). Names were converted to human gene symbols, whatever the organism studied; row order is not kept.

Column: v319.xml-Table_1-Unnamed_0
Genes (61): ACP2 AKAP10 ATP2C1 ATP6AP1 ATP6AP2 ATP6V0A2 ATP6V0D1 ATP6V1D ATP6V1E1 B3GALT6 B3GAT3 CATIP CCDC22 COG3 COG4 COG7 COG8 CTSA DMXL1 EXT2 FZD4 GCNT4 GET1 GLCE GPR107 GPR108 GRIPAP1 HS6ST1 ICMT ING2 MAPK1 MED12 NDST1 NEU1 OSBPL11 OSBPL9 PAPSS2 PGAP2 PHB2 RAB6A RAB7A RABIF RNF121 SEC31A SLC35D1 SLC35H1 SLC39A9 SYNGR2 TM9SF2 TMEM165 TRAPPC13 TSPAN4 VPS35 VPS35L VPS51 VPS52 VPS53 VPS54 WASHC4 WASHC5 XYLT2
